Paper: PMC5474482
Source: Rummagene, which extracts columns of genes from supplementary tables. Genes are given as human symbols even where the study used another organism, and not in the table's order.

Column: Table_1.XLSX-venngenes_effectspergroup-Unnamed_0
Caption: This showed that 166 DEGs (see Table **S1**)  Summary of differentially expressed genes from the study  Click here for additional data file
Genes (1364): ABCA1, ABCB6, ABCB9, ABCF2, ABHD16A, ABHD17B, ABHD3, ABHD6, ACAP2, ACKR3, ACOX1, ACP2, ACSL3, ACTR10, ACTR1A, ACTRT1, ADA, ADCY7, ADM, ADORA2A, ADORA2B, ADPRS, AFF1, AFMID, AGFG2, AGMAT, AGTPBP1, AIFM1, AIG1, AK2, AKAP11, AKAP12, AKIRIN1, AKR1C4, AKR7A2, AKR7A3, AKTIP, ALDH9A1, ALDOA, ALDOC, ALG9, ALKBH5, ALOX12B, ANAPC4, ANAPC7, ANG, ANGPTL4, ANGPTL6, ANKFY1, ANKMY2, ANKRD20A1, ANKRD37, ANKS1B, ANKZF1, ANO6, ANXA7, AP1M1, AP3M1, AP3S1, AP5M1, APEH, APLP2, APOA1, APOL3, APOL6, APOO, AQP3, ARAF, ARAP1, ARFGAP2, ARFGEF3, ARG2, ARHGAP19, ARHGAP32, ARHGAP45, ARHGEF10, ARHGEF3, ARHGEF5, ARHGEF7, ARID3A, ARK2C, ARL3, ARMCX2, ARPC1B, ASAH1, ASCL2, ASF1A, ASGR1, ASPSCR1, ASTE1, ATAD1, ATF7IP2, ATG12, ATG4A, ATG9A, ATL1, ATP5F1B, ATP5MG, ATP6V0A4, ATP6V0B, ATP6V0E2, ATP6V1E1, ATP6V1G1, ATP7A, ATP9A, B3GNT4, B4GALT5, BAG6, BAGE5, BAK1, BANP, BARX1, BBS4, BCAT1, BCKDK, BCL2L13, BCL2L2, BCOR, BECN1, BEND5, BICDL2, BIRC3, BLMH, BLVRA, BNIP3, BNIP3L, BOLA1, BPNT2, BRD7, BRMS1, BSPRY, BTBD2, CA12, CA2, CA9, CAB39, CABP1, CACYBP, CALHM2, CALM2, CAMK1D, CANT1, CAPZB, CARD16, CASP1, CASP10, CASP4, CASP6, CAVIN1, CCDC102A, CCDC117, CCDC12, CCDC141, CCDC66, CCDC69, CCDC74A, CCDC74B, CCHCR1, CCL28, CCL4, CCNG2, CCNQ, CCT6A, CD109, CD19, CD226, CD2BP2, CD300A, CD300C, CD47, CD52, CD58, CD72, CD79B, CDH1, CDH3, CDK11A, CDK11B, CDK19, CDK5, CDK5R1, CDK5RAP1, CDR2, CDRT4, CEBPD, CELA3A, CENATAC, CEP112, CEP295, CERT1, CES4A, CGN, CHD3, CHD9, CHFR, CHMP2A, CHSY1, CHUK, CIAPIN1, CIC, CKB, CKS1B, CLASP1, CLCN7, CLDN12, CLDND1, CLEC12A, CLIC1, CLIC3, CLMN, CLTB, CMTR1, CNDP2, CNKSR3, CNOT10, CNOT8, CNPY4, CNTNAP1, COG2, COL6A3, COL7A1, COPB1, COPG1, COQ10B, CORO1B, COX5A, COX6C, CPNE3, CPSF2, CPT1A, CRABP2, CRELD2, CRIP2, CRKL, CRYBB2, CRYBG3, CSF1R, CSNK1D, CSNK1G2, CSRNP1, CSRP2, CSTF3, CTNNA1, CTTN, CXCL12, CXCL8, CYLD, CYP1A1, D2HGDH, DACT1, DAP3, DAPP1, DARS1, DBNDD1, DCK, DCUN1D1, DDA1, DDIT4, DDIT4L, DDN, DDT, DDX28, DDX41, DDX46, DDX5, DDX50, DDX52, DECR1, DEGS1, DENND2D, DFFB, DHRS2, DHRS9, DHX32, DHX40, DHX8, DIMT1, DIPK1B, DIS3L, DIS3L2, DIXDC1, DLEC1, DLK2, DMAC2L, DNAJB11, DNAJB2, DNAJC10, DNAJC18, DNAJC24, DNTTIP1, DOCK11, DOCK7, DOK4, DOLK, DOLPP1, DPAGT1, DPCD, DPH3, DPY19L4, DPYSL4, DRC9, DRD1, DTNA, DTNBP1, DUS1L, DUSP3, DYNC1H1, DYNC2I1, DYNLRB1, E2F4, E2F5, ECHDC3, ECPAS, EDEM3, EDN1, EEF1A2, EEF1AKMT3, EFCAB3, EFEMP2, EGLN1, EGR1, EGR2, EHBP1, EID2, EIF2B2, EIF3J, EIF3K, EIF4H, ELAC2, ELL2, ELMO2, ELMOD2, ELOB, ELP2, EMD, EMP3, ENO1, ENO2, ENO3, ENPP2, ENTR1, EPN1, EPN2, EPOR, ERCC2, ERCC5, ERF, ERLIN1, ERO1A, ERRFI1, ESCO1, ETFA, ETS2, EVI5L, EXD2, EXOC2, EXOC3, EXOSC1, EXOSC6, EZR, F12, FAABTP, FABP6, FAM110C, FAM13A, FAM162A, FAM234B, FAM53C, FANCE, FAR1, FBLN5, FBXL18, FBXL8, FBXO15, FBXO22, FBXO6, FBXW5, FDX2, FEM1C, FGF11, FICD, FIS1, FLAD1, FMNL2, FNBP1, FNDC3A, FNTB, FOXN2, FRAT2, FSBP, FSCN1, FSTL3, FUT7, G0S2, G6PD, GAD1, GAK, GALNT18, GALNT2, GALT, GAPDH, GATA3, GATM, GBA2, GBE1, GBP1, GBP4, GCH1, GCHFR, GFM1, GFM2, GFUS, GHITM, GIPC1, GK5, GLRX, GLRX3, GM2A, GMFG, GMPPB, GNA11, GNA15, GNL1, GNRH1, GOLGB1, GORASP1, GORASP2, GOSR2, GOT1, GPAT4, GPD1L, GPHRA, GPHRB, GPI, GPR160, GPR183, GPR35, GPR68, GPRIN3, GPS1, GPSM1, GRAP, GRIN3B, GRK6, GSDMD, GTF2E2, GTF2F2, GYG1, GYS1, GZMM, H2AC19, H2AZ2, H4C9, H6PD, HACD3, HACL1, HACL2, HADHB, HBQ1, HCFC1R1, HDAC3, HDHD5, HELZ, HEMK2, HERC3, HEXB, HIBADH, HIC2, HIGD2A, HIPK2, HK2, HLF, HMBOX1, HMGA1, HMGCL, HNRNPH3, HOOK2, HPCAL1, HPS5, HPSE, HSCB, HSD17B10, HSD17B4, HSF4, HSPA2, HSPBAP1, HUWE1, HYOU1, IARS1, ICMT, IDE, IFI27L1, IFI35, IFNK, IGF2BP2, IGFBP2, IGFBP4, IGSF9B, IKBIP, IKBKG, IL1R2, IL1RAP, IL23R, IL26, IL27RA, IL2RG, IL7R, ILF2, ILKAP, IMMP2L, ING2, INSIG2, INTS6, IPCEF1, IPO13, IQCB1, IRF4, ISCU, ISOC1, ITFG1, ITGA5, ITPKA, IVNS1ABP, IWS1, JAG2, JAM2, JAM3, JMJD6, JOSD2, JPH3, JTB, JUN, JUND, KANSL1, KATNB1, KCNN4, KCTD11, KDM2A, KDM2B, KDM3A, KDM4B, KDM4C, KDM5B, KEAP1, KHDRBS3, KIAA1191, KIAA1958, KIF13B, KIRREL2, KISS1R, KL, KLHL20, KLHL22, KLHL29, KLHL3, KLHL35, KLHL9, KLRG1, KMT2A, KMT2C, KPNA1, KPNA2, KRABD3, KRABD4, KRI1, KRT81, LACTB2, LAMB3, LAMC1, LAMP1, LAMTOR2, LARP4, LCK, LCOR, LENG1, LGALS1, LGALS8, LIG3, LIMS1, LIN52, LIPT1, LMNA, LMO4, LONP1, LOX, LPP, LRBA, LRCH3, LRG1, LRRC42, LRRC57, LRRFIP1, LRWD1, LSM1, LSM10, LSM2, LTB, LYPLA2, LYRM1, LYSMD2, LYSMD4, MACF1, MAD2L2, MAEA, MAFF, MAK, MALL, MAN1A2, MAP1B, MAP2K1, MAP3K5, MAP7D1, MAPK1, MAPK7, MAPKAP1, MAPRE1, MARCHF2, MARCKS, MAST1, MATN4, MBOAT7, MCOLN2, MED12, MED20, MED27, MED4, MEGF9, MESP1, METTL13, METTL15, METTL21A, METTL3, MFHAS1, MGARP, MGAT1, MGST2, MIF, MIF4GD, MIGA2, MIOS, MIOX, MIS12, MKLN1, MKNK2, MLLT11, MLYCD, MMP12, MMS19, MOB3A, MORF4L2, MPC1, MPI, MPPE1, MPV17L2, MRFAP1L1, MRPL34, MRPL36, MRPL38, MRPL41, MRPL47, MRPS10, MRPS14, MRPS15, MSANTD4, MT3, MTA3, MTFP1, MTMR14, MTMR6, MTMR9, MTOR, MTR, MX1, MXI1, MYCBP, MYD88, MYL6B, MYO1B, MYO1C, MYO1F, MYO1G, MYO9A, N4BP3, NAA10, NAA15, NAA38, NAA60, NAGS, NANOS3, NAP1L5, NAPSA, NARF, NAXE, NCK2, NCKIPSD, NCOA4, NCOR2, NDRG1, NDRG4, NDUFA1, NDUFA12, NDUFA2, NDUFA3, NDUFA6, NDUFAF3, NDUFB10, NDUFB6, NDUFS1, NDUFS7, NDUFS8, NEIL2, NEK11, NEMF, NEMP1, NENF, NEU4, NFATC1, NFATC2IP, NFIA, NFIL3, NFKBIB, NGLY1, NHERF1, NIP7, NIPA2, NIPAL4, NMB, NME4, NMT1, NMU, NNAT, NOG, NOL12, NOL3, NOP2, NOTCH2, NPEPPS, NPHP3, NPHP4, NPL, NPLOC4, NPW, NRN1, NSMAF, NSMCE1, NSMCE4A, NSMF, NSUN5, NTHL1, NUDT11, NUDT16L1, NUDT5, NUDT9, NUMA1, NUP42, OAS2, OAZ2, OBSCN, OCRL, ODAD3, ODF1, OGFOD1, OGG1, ORC3, OSBPL10, OSGIN1, OSTF1, OSTM1, OTOP1, OTUD6B, OXCT2, OXSM, OXSR1, P2RY11, P4HA1, P4HA2, P4HB, PACC1, PAK4, PALLD, PAM, PAQR3, PAQR7, PARD6A, PARP12, PARP14, PARP9, PCCB, PCGF6, PCK2, PCYOX1L, PCYT2, PDCD2, PDCL3, PDE4D, PDE6D, PDGFB, PDHB, PDIA6, PDXK, PDZD4, PELI3, PER1, PERP, PEX11A, PEX16, PFKFB3, PFKFB4, PFKP, PGAM1, PGAM4, PGD, PGK1, PGM1, PGM3, PGRMC2, PHF13, PHF20, PHF23, PHF5A, PHLDA1, PHLPP1, PIGA, PIGK, PIGS, PIGT, PIK3AP1, PIK3CD, PIK3R6, PITPNA, PKIA, PKM, PLAGL1, PLAUR, PLCG1, PLEKHA2, PLEKHA4, PLEKHH3, PLIN2, PLOD2, PLOD3, PLP2, PLPP5, PLSCR3, PLXNA1, PLXNA3, PNCK, PNKP, PNMA2, PNOC, PNPLA7, POFUT4, POLR2G, POLR2K, POLR3E, POLR3F, POM121C, POMGNT1, POP5, PPARD, PPARG, PPFIA4, PPIL3, PPM1G, PPME1, PPP1R11, PPP1R13L, PPP1R14B, PPP1R21, PPP1R3B, PPP1R3C, PPP1R3E, PPP2CA, PPP2CB, PPP4C, PPP6C, PPT1, PRDM1, PRDX4, PREB, PRG2, PRG4, PRKAB2, PRKACB, PRKAG1, PRKCD, PRMT2, PRR7, PSD4, PSEN2, PSMA5, PSMB6, PSMB8, PSMB9, PSMC2, PSMC4, PSMC5, PSMD7, PSME2, PSME4, PSMG3, PSPC1, PTGER1, PTGES2, PTGR1, PTGR2, PTK6, PTPA, PTPMT1, PTPRA, PTPRF, PTPRN, PTPRO, PTRH1, PTTG1IP, PUF60, PUS3, PVRIG, PYCARD, PYGL, RAB11FIP5, RAB13, RAB17, RAB20, RAB35, RAB3D, RANGAP1, RAP1GAP, RASAL1, RASGRF2, RASGRP2, RASGRP4, RASL11A, RASSF1, RASSF2, RAX, RAX2, RBFOX2, RBKS, RBM15, RBM44, RBP4, RCAN1, RCN1, RCN2, RCN3, RCOR2, REEP5, REEP6, RELL2, RFX5, RFXANK, RHPN2, RILPL2, RIMKLA, RIOK1, RIOK3, RLF, RLN1, RLN2, RMDN3, RNASE4, RNASEH1, RNF123, RNF125, RNF181, RNF220, RNF24, RNF31, RNMT, RPF1, RPGRIP1, RPL23A, RPUSD2, RRAGA, RRAGD, RRP8, RSAD1, RSBN1, RSF1, RSU1, RTL8A, RTL8C, RTP4, RUNDC3B, RWDD1, RWDD4, RXRA, RXYLT1, S100A10, S100A13, S100A14, SAC3D1, SACK1H, SAMD4B, SAMHD1, SAP30, SCAMP1, SCAPER, SCARA5, SCARB1, SCNM1, SCPEP1, SCRIB, SDAD1, SDF2L1, SDHAF2, SDHB, SDK2, SEC22C, SEC61B, SEC61G, SELL, SEMA4B, SEMA4D, SENP2, SEPHS1, SERPINE2, SERPINH1, SERTAD1, SETBP1, SETD1B, SETD4, SFTPD, SGCE, SH2B2, SH3BGRL3, SH3GL3, SHARPIN, SHB, SHF, SIRAL1, SIT1, SKP1, SLAMF8, SLC12A6, SLC12A9, SLC15A4, SLC16A3, SLC16A6, SLC25A20, SLC25A24, SLC25A25, SLC25A26, SLC25A3, SLC25A36, SLC25A39, SLC29A4, SLC2A1, SLC2A14, SLC2A3, SLC2A6, SLC35E1, SLC35G1, SLC38A5, SLC39A1, SLC39A6, SLC41A2, SLC43A3, SLC46A3, SLC4A1AP, SLC4A7, SLC52A2, SLC61A1, SLC71A2, SLC75A1, SLC8A3, SLC9A5, SLC9D1, SLCO4A1, SLFN11, SLFN5, SMG1, SMPD1, SMS, SMYD2, SNAPC5, SNCA, SND1, SNRNP35, SNRPA, SNX11, SNX17, SNX19, SNX4, SOCS4, SORL1, SOWAHC, SP110, SP2, SPAG4, SPAST, SPATA2, SPATA7, SPATS2, SPCS1, SPCS3, SPN, SPPL2A, SPRED2, SPRY2, SPRYD3, SPSB2, SPTLC1, SRF, SRP19, SRPRA, SRSF6, SSNA1, SSU72, STAMBP, STAT3, STAU1, STC1, STC2, STEAP1, STK35, STRADA, STX12, SUCLG1, SUN2, SURF1, SUSD6, SVIL, SYDE1, SYN1, SYNRG, TACC1, TADA1, TADA3, TAF10, TAF12, TAF1L, TAF9B, TAGLN2, TALDO1, TANC2, TAP1, TAP2, TATDN3, TAX1BP3, TBC1D2, TBC1D22A, TBC1D7, TBC1D9B, TCAF2, TCEA3, TCEAL5, TCEAL9, TCHP, TDRD5, TEAD4, TECPR1, TEK, TENT4A, TENT5A, TFG, TGFB3, TGFBR2, TGIF2, TGM5, THOC5, TIA1, TIAL1, TICAM2, TIPRL, TLCD3A, TLE3, TLE4, TM9SF4, TMED1, TMEM126B, TMEM138, TMEM141, TMEM145, TMEM160, TMEM165, TMEM175, TMEM183A, TMEM204, TMEM33, TMEM43, TMEM45A, TMEM50B, TMEM60, TMEM70, TMEM9, TMEM9B, TMPO, TMPRSS3, TMPRSS6, TMPRSS7, TMX2, TNFAIP3, TNFRSF10D, TNFRSF11A, TNFRSF21, TNFRSF8, TNIP2, TNIP3, TOB1, TOMM40L, TOMM70, TOR1A, TOR3A, TPI1, TPR, TRAK2, TRAPPC10, TRAPPC3, TRAPPC4, TRAPPC8, TRAT1, TRIM22, TRIM24, TRIM26, TRIM27, TRIP6, TRIT1, TRPC1, TSC1, TSEN15, TSEN2, TSKU, TSPAN9, TSSC4, TST, TTC13, TTC3, TTF2, TTLL1, TTLL7, TUBB2B, TXNDC11, TXNRD1, TYW1B, TYW2, U2SURP, UAP1, UAP1L1, UBA3, UBALD1, UBASH3B, UBE2A, UBE2E3, UBE2G1, UBE2G2, UBE2J2, UBE2L3, UBE2L6, UBE2O, UBE2Z, UBIAD1, UBLCP1, UBR4, UBR5, UNC50, UPK1A, UPRT, UQCC1, UQCRFS1, USP12, USP37, USP38, USP39, USP4, USP42, UST, UTP14C, UTP18, VAV1, VDAC1, VDAC3, VEGFA, VEZT, VGF, VGLL4, VKORC1, VLDLR, VNN2, VOPP1, VPS16, VPS36, VPS37C, VPS37D, VPS41, VPS45, VPS50, WASF2, WASF3, WDFY2, WDR1, WDR25, WDR45B, WDR53, WDR54, WDR59, WDR6, WDR7, WDR90, WIPF1, WLS, WNT1, WNT10A, WRAP73, WSB1, XPNPEP1, YEATS2, YIPF4, YTHDF1, ZBTB17, ZC3H12C, ZCCHC7, ZDHHC11B, ZDHHC9, ZFAND2B, ZFAND6, ZFP1, ZFP62, ZFP82, ZFR, ZFYVE19, ZGPAT, ZIK1, ZMAT2, ZMPSTE24, ZMYM2, ZMYM3, ZMYM6, ZNF146, ZNF148, ZNF160, ZNF174, ZNF23, ZNF256, ZNF264, ZNF274, ZNF280D, ZNF292, ZNF296, ZNF30, ZNF318, ZNF358, ZNF362, ZNF384, ZNF395, ZNF426, ZNF438, ZNF451, ZNF525, ZNF548, ZNF558, ZNF589, ZNF641, ZNF653, ZNF654, ZNF655, ZNF689, ZNF7, ZNF770, ZNF773, ZNF827, ZSWIM5, ZZEF1
